Gene lists read by software from the paper's tables and supplementary files (Rummagene). Names were converted to human gene symbols, whatever the organism studied; row order is not kept.

Genes (2168): AADAT, AASDHPPT, ABCA5, ABCA8, ABCC3, ABCD1, ABCG2, ABHD13, ABLIM3, ABRAXAS1, ACAA2, ACADSB, ACAT1, ACBD5, ACER2, ACKR1, ACKR3, ACOD1, ACOT12, ACTN1, ACTR1B, ACTR3, ACTR6, ACVR1C, ACVR2A, ACY3, ADAM2, ADD3, ADGRE2, ADGRF1, ADGRF4, ADGRG7, ADH4, ADIPOR1, ADPRM, ADRB3, ADRM1, AEBP2, AFF1, AFF2, AGL, AGO2, AGPAT1, AK1, AK5, AKAP1, AKT3, ALAS1, ALDOC, ALG10B, ALKAL1, ALLC, ALOX12, ALPI, ALPL, AMFR, AMIGO1, AMOT, ANGEL2, ANGPTL5, ANK3, ANKLE2, ANKRD10, ANKRD12, ANKRD18A, ANKRD18B, ANKRD26, ANKRD36, ANKRD36B, ANKRD46, ANKRD62, ANLN, ANO6, ANXA10, ANXA13, ANXA2R, ANXA6, AP1AR, AP1S2, AP2M1, AP3M2, APBB1, APP, APTX, AQP10, ARAP2, ARB2A, ARF1, ARGLU1, ARHGAP18, ARHGAP21, ARHGAP24, ARHGAP26, ARHGAP42, ARHGAP5, ARHGAP6, ARHGEF12, ARHGEF2, ARHGEF26, ARHGEF38, ARHGEF5, ARHGEF6, ARHGEF9, ARID1A, ARL1, ARL14EP, ARL5A, ARMC3, ARMC8, ARNT, ARPC5, ARPP19, ARRB2, ARRDC4, ARSB, ASAP2, ASB12, ASB9, ASCC2, ASCL1, ASCL2, ASCL4, ASIC5, ASNS, ASPA, ASZ1, ATAD1, ATG3, ATG4A, ATG4C, ATG5, ATG9A, ATL2, ATM, ATP10A, ATP10B, ATP11C, ATP1B3, ATP6V0A4, ATP6V0C, ATP9B, ATXN3, ATXN7L3B, AURKA, B2M, B3GALNT2, B3GALT2, B3GAT3, B3GNT8, B4GALT1, B9D2, BAG1, BAG5, BAG6, BAZ2A, BBS10, BBS9, BCAM, BCAS2, BCL2L13, BCL2L2, BCLAF1, BCORL1, BEST3, BET1, BEX2, BEX5, BHLHA9, BICDL1, BICRAL, BIRC2, BIRC3, BLOC1S4, BLVRB, BMI1, BMP2K, BMP4, BMP5, BNC1, BNIP3L, BOD1, BRD4, BRD7, BRSK1, BTAF1, BTC, BTF3L4, BUB1, BUB3, BUD23, BZW1, BZW2, C11orf42, C11orf58, C17orf58, C19orf33, C19orf47, C1QA, C1orf198, C21orf91, C5AR1, C5orf24, C6orf132, C7, C8B, C8orf33, C9, CA13, CA5A, CA5B, CAAP1, CACYBP, CAGE1, CALCA, CALCR, CALD1, CALN1, CAMK4, CAMKMT, CAPN1, CAPN11, CAPN5, CAPN7, CAPN9, CARHSP1, CARM1, CARNMT1, CAV1, CAVIN2, CBFA2T3, CBFB, CBR4, CBY2, CCDC136, CCDC138, CCDC169, CCDC175, CCDC59, CCDC68, CCDC7, CCDC71, CCDC83, CCDC85A, CCDC91, CCIN, CCL21, CCL27, CCNB1IP1, CCNC, CCNH, CCNI, CCNL1, CCNL2, CCNT2, CCR7, CCSER2, CCT5, CCT8, CCZ1, CD109, CD164, CD2, CD200R1L, CD247, CD28, CD3E, CD47, CD48, CD6, CD69, CD8B, CD96, CDADC1, CDC14A, CDC27, CDC37L1, CDC42BPA, CDC42BPG, CDC42SE2, CDCA5, CDH1, CDH24, CDH9, CDHR4, CDK2AP1, CDK3, CDKN2AIP, CDNF, CDR2, CDRT15, CDSN, CEBPZ, CELA1, CEMIP, CEP126, CEP135, CEP44, CEP57, CEP72, CEP85L, CEPT1, CERS3, CETN3, CFAP126, CFAP206, CFAP263, CFAP36, CFAP45, CFAP47, CFAP65, CHKA, CHM, CHMP7, CHORDC1, CHRNE, CHTOP, CIAPIN1, CIRBP, CKAP2L, CKB, CLCN2, CLDN11, CLDN9, CLDND1, CLEC2D, CLIC4, CLIP2, CLIP4, CLK1, CLK2, CLPTM1, CLRN1, CLU, CLYBL, CMTM4, CMTM5, CMTR2, CNGB3, CNIH4, CNOT3, CNOT6L, CNTLN, CNTN1, CNTNAP4, COA7, COBLL1, COG4, COIL, COL10A1, COL8A1, COLQ, COMMD2, COMMD8, COMT, COPB1, COPE, COPG1, COQ10B, CORIN, CORO1C, COX10, COX11, COX20, COX6B1, COX6B2, COX7A2L, CPLX3, CPNE1, CPNE5, CPPED1, CPXCR1, CPXM2, CRBN, CREBZF, CRIM1, CRIPTO, CRISPLD1, CRNKL1, CROT, CRTC2, CRTC3, CRYAB, CRYGB, CRYZL1, CSHL1, CSNK1A1, CSNK1G3, CSRNP2, CST6, CSTF1, CSTF2T, CSTF3, CTDSPL, CTIF, CTNNA1, CTNNA3, CTNNAL1, CTSO, CTTN, CTTNBP2, CUL2, CWC27, CWF19L2, CXorf66, CYBC1, CYCS, CYLD, CYP1A2, CYP2R1, CYP3A5, CYP4V2, CYSLTR2, DAB2, DAB2IP, DAOA, DAP3, DARS1, DBT, DCAF5, DCAF6, DCLK2, DCUN1D5, DDA1, DDIAS, DDX11, DDX17, DDX18, DDX21, DDX3Y, DDX42, DDX5, DDX50, DDX52, DDX6, DEDD, DEFB1, DEFB106A, DEFB107A, DEFB124, DEK, DENND2D, DENR, DGKE, DHX15, DHX34, DHX36, DIABLO, DIAPH3, DIMT1, DIP2A, DIS3, DLD, DLG2, DLGAP5, DMD, DMRTB1, DMTF1, DNA2, DNAAF2, DNAH14, DNAH17, DNAH2, DNAH8, DNAJA2, DNAJA3, DNAJB14, DNAJB2, DNAJB9, DNAJC19, DNAJC24, DNAJC4, DNAJC5B, DNAJC9, DNM3, DNPH1, DNTTIP2, DOCK3, DOCK9, DPH5, DPP3, DPP4, DPY19L1, DPY19L2, DPY19L4, DRC2, DRD1, DRD3, DRG1, DSEL, DSG1, DSG2, DTHD1, DTNB, DTNBP1, DUOXA2, DUSP10, DUSP12, DUSP14, DYNLL2, DYNLT3, DYRK2, ECEL1, ECHDC1, ECHDC2, ECSIT, EDAR, EDC3, EDNRA, EEF1E1, EEIG1, EEIG2, EFCAB12, EFCAB6, EFNA2, EFNB2, EGF, EHBP1L1, EHD3, EID1, EID3, EIF1, EIF1AX, EIF1AY, EIF1B, EIF2AK1, EIF2B3, EIF2S1, EIF2S2, EIF2S3, EIF3E, EIF4A2, EIF4B, EIF6, ELAC1, ELMOD2, ELMOD3, ELOB, ELOVL4, ELP3, EME1, EME2, ENOX2, ENPP4, ENSA, ENTPD5, ENY2, EOLA1, EP300, EPHA4, EPHX2, EPM2AIP1, EPN3, EPX, ERAP2, ERC2, ERCC2, ERCC5, ERCC6L2, ERI1, ERLIN2, ESAM, ESCO1, ESCO2, ETF1, ETNK1, ETS1, ETV4, ETV6, EVL, EWSR1, EXD3, EXOC2, EXOG, EXOSC2, EXOSC3, EXOSC8, F12, FAH, FAM117A, FAM169A, FAM185A, FAM221A, FAM241A, FAM3A, FAM47C, FAM53B, FAM81B, FAM86B1, FAM9A, FASTKD1, FASTKD3, FATE1, FBLIM1, FBN1, FBRSL1, FBXL16, FBXO2, FBXO27, FBXO3, FBXO32, FBXO8, FBXW12, FCF1, FCGBP, FCGRT, FDCSP, FES, FFAR4, FGF14, FGF16, FGFBP3, FGL1, FHOD1, FICD, FIGN, FIS1, FKBP6, FLACC1, FLOT2, FMO1, FNDC5, FNDC9, FNTA, FOLH1, FOXJ2, FOXK2, FOXO3B, FPGT, FRA10AC1, FRAT2, FREM1, FRG1, FRMD4A, FSD1, FSTL1, FXR1, FXR2, FXYD1, FXYD2, FXYD7, FYN, FYRD1, FZR1, GAB1, GABARAPL2, GABRB1, GABRP, GABRQ, GAL3ST4, GALK1, GALNT11, GALNT13, GALNT14, GALNTL6, GARIN1A, GARRE1, GAS2L1, GAS7, GATA1, GCNT4, GCSAM, GDI2, GET1, GFI1B, GFRAL, GGPS1, GID4, GID8, GIMAP2, GIMAP4, GIMAP5, GIMAP6, GIMAP7, GIPC2, GK5, GKN1, GKN2, GLT8D2, GLUD2, GLYAT, GMPPB, GMPS, GNAS, GNAZ, GNG2, GNG5, GNL3L, GOLGA6L9, GOPC, GORAB, GP1BA, GP1BB, GP6, GP9, GPALPP1, GPBP1, GPC5, GPHB5, GPN1, GPNMB, GPR146, GPR155, GPR171, GPR174, GPR180, GPR183, GPR55, GPR65, GPRASP1, GPRC6A, GPS2, GRB10, GRB14, GRIK4, GRK7, GRPEL2, GRSF1, GSC, GSK3A, GSPT2, GSTA5, GSTZ1, GTF2F2, GTF2H1, GTF2IRD1, GTPBP10, GUCA1B, GUCA1C, GUCY1A1, GUCY1B1, GUK1, GULP1, GZMA, GZMK, GZMM, H1-3, H2AC20, H2AP, H2BC11, H2BW1, H3C10, H4C5, HABP4, HAMP, HAPLN3, HAUS3, HBQ1, HCN3, HDAC5, HDGF, HDLBP, HECTD2, HECTD4, HELB, HEMGN, HENMT1, HESX1, HHAT, HID1, HIPK1, HLCS, HMGB1, HMGCLL1, HMGN2, HMGN4, HMMR, HNRNPA1, HNRNPA1L2, HNRNPA2B1, HNRNPA3, HNRNPC, HNRNPD, HNRNPDL, HNRNPH3, HNRNPM, HOXA3, HOXB3, HOXB8, HPCAL4, HPF1, HPSE, HRCT1, HS3ST3B1, HSD11B2, HSD17B12, HSD17B3, HSPA1A, HSPA1B, HSPA8, HSPD1, HTATSF1, HTN1, HTRA2, HYAL2, ICE1, ICE2, IDNK, IFFO2, IFNA2, IFNA21, IFNA8, IFNG, IFNK, IFNW1, IFT38, IGF2BP2, IGFBPL1, IGHMBP2, IGIP, IGSF22, IKBKG, IKZF5, IL15RA, IL17RA, IL21, IL26, IL2RB, IL2RG, IL5, IL6ST, IL7R, INF2, INMT, INPP4B, INSL4, INSM2, INTS10, IQCC, IQSEC3, IRF2BPL, ISLR2, ISM2, ITGA2B, ITGA6, ITGB3, ITGB5, ITK, ITM2A, ITPK1, ITPKA, IVNS1ABP, JAG1, JAM3, JAZF1, JPT1, KAT8, KAZN, KCNA3, KCND3, KCNE5, KCNIP3, KCNIP4, KCNJ3, KCNJ4, KCNK12, KCNK18, KDM4B, KDM5C, KDM5D, KDSR, KEL, KIAA0586, KIAA1210, KIAA1958, KIF14, KIF15, KIF23, KIF3A, KIF5C, KLF12, KLHDC1, KLHDC4, KLHDC8A, KLHL20, KLHL23, KLHL28, KLHL40, KLHL7, KLHL9, KLK13, KLRF1, KLRK1, KNL1, KNOP1, KPNA5, KRABD5, KRCC1, KRI1, KRR1, KRT12, KRT72, KRT73, KRTAP12-3, KRTAP13-3, KRTAP4-4, KRTAP4-7, KRTAP4-9, KRTAP5-2, LAMTOR3, LANCL1, LAPTM4A, LARP7, LCK, LCLAT1, LCORL, LDAH, LDHA, LDHB, LDLRAD1, LDOC1, LEPROTL1, LETM2, LGALS8, LGALSL, LGSN, LHFPL2, LHFPL6, LHX4, LIG4, LILRB4, LIMCH1, LIMK1, LIN37, LIN52, LIN7C, LINS1, LIPF, LIPI, LIPJ, LMBR1L, LMO3, LONRF2, LPAR6, LPL, LRATD2, LRCH2, LRIG3, LRP2, LRRC32, LRRC37A3, LRRC39, LRRC3B, LRRC40, LRRC66, LRRK1, LRRN3, LRRTM2, LRRTM3, LSM6, LTBP1, LUC7L3, LUZP2, LUZP4, LY6G6F, LYSET, LYZL4, MAB21L4, MAF, MAF1, MAGEB6, MAGEC2, MAGEE1, MAGI3, MAGIX, MAGOH, MALT1, MAMLD1, MAN1A1, MAP1A, MAP1LC3A, MAP1LC3B2, MAP1S, MAP2K2, MAP3K14, MAP3K4, MAP3K7, MAP7D2, MAP9, MAPK6, MAPK8, MAPRE3, MARF1, MATR3, MBD6, MBIP, MBLAC2, MBNL3, MBTPS1, MCAM, MCM9, MDFIC, MDGA2, MDH1B, MDM4, MED10, MED12, MED12L, MED16, MED18, MED4, MELK, MEP1B, MESD, METTL16, METTL18, METTL25, METTL2A, METTL5, MFSD2B, MGAT4A, MGAT4B, MGLL, MGRN1, MIA2, MIB1, MICAL2, MICOS10, MICU2, MID1, MIER3, MIGA1, MIMS2, MIP, MITD1, MLANA, MLIP, MLLT6, MMP14, MMRN1, MOAP1, MOB1B, MOB4, MPDZ, MPHOSPH6, MPL, MPRIP, MPST, MRE11, MRFAP1L1, MRGPRX2, MRPL1, MRPL16, MRPL45, MRPS10, MRPS25, MRPS27, MSMB, MSMO1, MSRB3, MT-ND2, MTERF4, MTF2, MTHFSD, MTIF2, MTMR9, MTRF1, MTRF1L, MTURN, MTX3, MUL1, MVB12A, MXD4, MXI1, MYBL1, MYBL2, MYBPC1, MYBPC2, MYL1, MYL12B, MYL9, MYNN, MYO10, MYO3A, MYO5C, MYOG, MYSM1, MZT2B, N4BP2L2, NAA16, NAA20, NAA38, NACC1, NAE1, NANOS1, NAP1L1, NAP1L2, NCAM1, NCBP1, NCDN, NCEH1, NCF1, NCK1, NCLN, NCR3, NCSTN, NDUFAF1, NDUFAF2, NDUFAF3, NDUFAF7, NDUFS1, NECAB1, NECTIN3, NEDD1, NEDD4, NEDD4L, NEIL1, NEK9, NELL2, NEUROD1, NEUROD2, NEXMIF, NFE2L3, NFIA, NFIX, NHLRC3, NINJ2, NIPSNAP3A, NKAIN2, NKIRAS2, NKRF, NKTR, NKX1-2, NKX2-4, NLRP11, NMD3, NMT2, NOAZFP, NOL7, NOL8, NOM1, NONO, NOP53, NOP58, NOS2, NOTUM, NOXO1, NPC1, NPPA, NPRL3, NR1D2, NR3C2, NR4A3, NRCAM, NRGN, NRK, NRSN2, NRXN3, NSG1, NSMCE2, NUDCD1, NUDCD2, NUDT15, NUDT21, NUP160, NUP214, NUP62CL, NVL, NXF1, NXPE1, NXPH1, NYAP2, OBI1, OCIAD1, OCM2, ODAD4, ODF2L, ODR4, OGA, OGFOD3, OGT, OIP5, OLFML3, OOSP2, OPA3, OPHN1, OPN5, OR10G7, OR11G2, OR13A1, OR13F1, OR2A1, OR2AJ1, OR2D3, OR2M3, OR4C11, OR4C3, OR4D10, OR4D2, OR4D9, OR4F6, OR4K2, OR51D1, OR52K2, OR5AC2, OR5AK2, OR5D3, OR5H1, OR5H15, OR5J2, OR5K2, OR5M11, OR5V1, OR6C2, OR6C4, OR6K2, OR6K3, OR8H1, OR8K5, OR9G4, OR9K2, ORM1, ORMDL1, OSBPL6, OSCAR, OTOGL, OTUD5, OTUD6A, OTUD7B, OVCH2, OXCT1, OXCT2, OXNAD1, P2RY12, P4HA1, P4HA2, PADI3, PAIP1, PAIP2, PANK1, PAQR5, PARK7, PARPBP, PATJ, PBX1, PBX4, PCBP2, PCDHB14, PCID2, PCNP, PCNX2, PCNX4, PCSK6, PCYT1B, PDCD10, PDCD2, PDCD4, PDE10A, PDE12, PDE1A, PDE3A, PDE4D, PDE4DIP, PDE7A, PDE8B, PDGFA, PDGFB, PDLIM1, PDLIM7, PDP2, PDXP, PEAR1, PER2, PF4, PGCKA1, PGF, PGLS, PGM5, PGRMC1, PHF1, PHF11, PHKG2, PHLDA1, PHLPP2, PI16, PIBF1, PIGR, PIGY, PIH1D2, PIK3C2G, PIK3R1, PIN1, PINK1, PIP5K1B, PIP5KL1, PISD, PITPNB, PITPNC1, PKD1L3, PKD2, PKD2L2, PKHD1L1, PKMYT1, PLA2G12B, PLA2G4E, PLBD2, PLCXD2, PLCXD3, PLEK2, PLEKHA1, PLEKHA3, PLEKHG2, PLEKHG7, PLK2, PLK5, PLS3, PMPCB, PNMA1, PNN, PNPLA4, PNPT1, PNRC2, POC1B, POC5, POGLUT1, POLL, POLR1D, POLR2A, POLR2B, POLR2F, POLR2K, POM121L2, POMGNT1, POSTN, PPA2, PPBP, PPCDC, PPDPF, PPIAL4A, PPIAL4G, PPIG, PPP1CC, PPP1R14D, PPP1R2, PPP1R36, PPP2CA, PPP2R2A, PPP2R5B, PPP2R5C, PPP3CB, PPP4R3A, PPP4R3B, PPP4R3C, PPP4R4, PPP6R3, PPWD1, PRAC1, PRAF2, PRCC, PRDM10, PRDM12, PRDM4, PRDM6, PRH2, PRKACB, PRKAG2, PRKCA, PRKCH, PRKCQ, PRKG1, PRKX, PRLH, PRMT2, PRMT3, PRMT5, PROS1, PRP4K, PRPF3, PRPF38B, PRPF39, PRR11, PRR14, PRR16, PRR23A, PRR3, PRRG2, PRRG4, PRSS58, PRUNE1, PRXL2B, PSD, PSG4, PSG8, PSIP1, PSMA3, PSMA4, PSMB11, PSMB3, PSMD12, PSMD13, PSMD4, PSMD5, PSTPIP1, PTAFR, PTAR1, PTCD3, PTGDR, PTGR1, PTGS1, PTH2R, PTK2, PTMA, PTOV1, PTP4A1, PTPN22, PTPN6, PTPRJ, PTPRN2, PTPRZ1, PTS, PUM3, PURG, PUS7L, PVALB, PVRIG, PYCARD, PYGM, PYM1, PYROXD1, R3HDM4, RAB11FIP1, RAB13, RAB27B, RAB29, RAB32, RAB36, RAB39B, RAB44, RAB5C, RAB6B, RABL3, RAD23A, RALGAPB, RAN, RANBP10, RANBP2, RANBP3L, RANBP6, RANGAP1, RAP1B, RAPGEF4, RAPGEF6, RARS2, RASA1, RASD1, RASGEF1C, RASGRP1, RASL11A, RASSF8, RASSF9, RAX2, RBL2, RBM12B, RBM17, RBM3, RBM34, RBM39, RBM41, RBM48, RBM5, RBM8A, RBP4, RBPJ, RCAN3, RCHY1, RCN2, RDH14, REEP3, REN, RERE, RETREG1, REXO4, RFPL2, RFX2, RFX5, RFXAP, RGS10, RGS13, RGS22, RGS4, RGS6, RGS8, RHAG, RHBDD1, RIC8B, RIF1, RILP, RIMBP3, RIOX1, RIPOR1, RLBP1, RLIM, RLN3, RMP64, RNASE10, RNASE9, RNF11, RNF151, RNF157, RNF170, RNF2, RNF208, RNF215, RNF4, RNF8, RNFT1, RNPEP, ROBO1, RORA, RPAP2, RPE, RPF1, RPF2, RPIA, RPL10A, RPL13, RPL13A, RPL15, RPL17, RPL3, RPL34, RPL35A, RPL37, RPL39, RPL6, RPS20, RPS21, RPS27A, RPS27L, RPS3A, RPS4X, RPS4Y1, RPS4Y2, RPS6KA6, RPS6KB1, RRP12, RRP15, RSL24D1, RSPH14, RSPH9, RSPO3, RSRC2, RSU1, RTCA, RTKN2, RUNDC3A, RUNX1T1, RUNX3, RWDD2B, RWDD3, RXFP2, RYK, S1PR1, SACK1D, SACM1L, SAGE1, SAMD3, SAMD9, SAP130, SARAF, SARM1, SARNP, SATB1, SAXO5, SBDS, SBK1, SCAPER, SCARF2, SCFD1, SCG3, SCGB1C1, SCN2A, SCN3B, SCRN3, SCUBE3, SCYL3, SDC2, SDCCAG8, SEC14L1, SEC16B, SEC22A, SEC22B, SEL1L2, SELE, SELENOH, SELP, SEMA4C, SENP7, SEPTIN5, SEPTIN6, SEPTIN7, SERINC2, SERPINB7, SERPINE1, SESN1, SESTD1, SETD1B, SETD6, SETDB2, SETMAR, SF3A1, SF3B4, SFRP2, SGF29, SGIP1, SH2D1A, SH2D1B, SH2D3C, SH3BGRL2, SH3GLB2, SH3TC2, SH3YL1, SHARPIN, SHISA7, SHKBP1, SHPK, SHQ1, SIAH1, SIGMAR1, SIKE1, SIPA1, SIRPG, SIRT1, SIX2, SKA3, SKAP1, SKIL, SKOR1, SLAMF1, SLC12A4, SLC14A1, SLC15A1, SLC15A3, SLC15A4, SLC16A10, SLC17A6, SLC19A1, SLC20A1, SLC22A1, SLC22A13, SLC22A3, SLC22A7, SLC24A3, SLC24A5, SLC25A13, SLC25A16, SLC25A32, SLC25A52, SLC26A4, SLC27A5, SLC2A2, SLC2A4RG, SLC30A9, SLC35A1, SLC35A5, SLC35F3, SLC35F6, SLC36A4, SLC38A1, SLC38A5, SLC38A8, SLC39A2, SLC48A1, SLC49A3, SLC4A7, SLC5A8, SLC60A1, SLC60A2, SLC7A13, SLC7A14, SLC9A1, SLC9C1, SLCO1B1, SLFN12L, SLFN13, SLFN5, SLITRK2, SLITRK6, SLN, SMAD2, SMAP1, SMARCA1, SMARCA5, SMARCAD1, SMC5, SMG1, SMIM11, SMIM8, SMOX, SMPDL3B, SNAI1, SNAPC3, SNAPC5, SNRNP27, SNRPA1, SNTA1, SNTG1, SNUPN, SNX11, SNX14, SNX22, SOS1, SOX6, SP140, SP140L, SP2, SPAG8, SPARC, SPARCL1, SPART, SPATA16, SPATA19, SPATA22, SPEF2, SPHKAP, SPIN1, SPINK14, SPP2, SPTA1, SPTB, SPTBN2, SPX, SPZ1, SRI, SRP9, SRRD, SRSF1, SRSF10, SRSF3, SRSF5, SSR2, ST14, ST6GALNAC1, ST6GALNAC4, ST7, STAB2, STAP2, STARD4, STAT4, STAU1, STEAP2, STIL, STK16, STK32B, STK38, STMN2, STOML2, STON2, STOX1, STPG2, STT3B, STUM, STXBP1, STXBP4, STYX, SUCLG2, SUCNR1, SUCO, SUMF2, SUPT4H1, SUPV3L1, SWI5, SYK, SYNE2, SYNRG, SYT1, SYTL2, SYTL4, SYTL5, TAF1D, TAF2, TAF7, TAF9B, TAGLN2, TAGLN3, TARS3, TAS2R14, TAS2R16, TAS2R31, TAS2R39, TAS2R43, TASOR, TAT, TAX1BP3, TBC1D15, TBC1D22B, TBC1D4, TBCE, TBP, TBX4, TC2N, TCAF2, TCEAL2, TCF19, TCF7, TCL1B, TCN2, TCP11L1, TDG, TDRD1, TDRD10, TDRKH, TDRP, TECPR2, TEFM, TENM2, TENT2, TERF1, TES, TESC, TESPA1, TET3, TEX2, TEX30, TEX36, TEX47, TEX55, TFAM, TFEB, TFPI, TFR2, TG, TGFB1I1, TGM4, TGM6, THADA, THAP12, THAP2, THBS1, THBS3, THEM4, THEMIS, THRA, THYN1, TIA1, TIAL1, TICRR, TIGD1, TIGD7, TIMM21, TIMMDC1, TIMP2, TJP1, TLN1, TLR5, TLX1, TM2D1, TM2D3, TM9SF1, TM9SF3, TMCO2, TMCO5A, TMED9, TMEM100, TMEM106B, TMEM11, TMEM116, TMEM123, TMEM126B, TMEM128, TMEM135, TMEM14A, TMEM161B, TMEM17, TMEM171, TMEM174, TMEM18, TMEM220, TMEM263, TMEM40, TMEM42, TMEM45A, TMEM47, TMEM63B, TMEM65, TMIGD2, TMPRSS2, TMPRSS4, TMSB15B, TMX1, TMX3, TNFRSF25, TNFSF8, TNIK, TNKS2, TNRC6C, TOP2A, TOR1AIP2, TOX, TPH2, TPT1, TPX2, TRA2A, TRA2B, TRABD2A, TRAF3IP3, TRAF6, TRAPPC14, TRAPPC2, TRAPPC5, TRAPPC6A, TRAPPC6B, TRAT1, TREML1, TRIAP1, TRIM29, TRIM37, TRIM49D2, TRIM52, TRIM59, TRIM68, TRIM72, TRIR, TRMT10B, TRMT61B, TRNT1, TRPC1, TRPM7, TSKS, TSLIG2, TSN, TSPAN33, TSPAN5, TSPAN8, TST, TTC13, TTC14, TTC23, TTC28, TTC29, TTC39A, TTI1, TTLL12, TTLL2, TTPAL, TUBA3E, TUBB1, TUBB4B, TUBB6, TUG1, TXK, TXLNG, TXNL4B, TYR, TYRO3, TYW1, TYW1B, TYW5, U2SURP, UACA, UBA2, UBA3, UBA5, UBA7, UBAP2, UBASH3A, UBE2NL, UBE2V2, UBE3B, UBL7, UBLCP1, UBN1, UBP1, UBR1, UCHL5, UCN2, UFL1, UGP2, UGT2A1, UGT2B15, UHRF2, UNC45B, UNC5A, UNC79, UPK3B, URI1, USO1, USP13, USP16, USP22, USP35, USP45, USP53, USP6, USP9Y, UST, UTS2B, UTY, VAV2, VCF2, VEPH1, VIM, VN1R3, VPS13A, VPS28, VPS29, VPS35, VPS36, VPS37C, VPS50, VSIG1, VSIG8, VSNL1, VSTM2A, VSTM2L, VTI1B, VWA3A, VWCE, WARS1, WASF2, WASF3, WASHC3, WDFY4, WDR13, WDR45, WDR48, WDR62, WDR70, WDR87, WDR89, WDTC1, WFDC12, WFDC9, WIZ, WNK1, WNT10B, WNT7A, WSB1, WSCD1, WTAP, XCL2, XKR8, XPA, XPO1, YBX3, YIF1B, YIPF2, YIPF3, YIPF5, YOD1, YTHDC1, YTHDF3, YWHAQ, YY1AP1, ZBED4, ZBED5, ZBTB14, ZBTB25, ZBTB33, ZBTB47, ZBTB49, ZC3H11D, ZC3H14, ZDHHC20, ZEB1, ZER1, ZFAND1, ZFAND3, ZFP3, ZFP62, ZFX, ZFY, ZKSCAN5, ZMIZ1, ZMYM2, ZNF112, ZNF12, ZNF138, ZNF141, ZNF146, ZNF160, ZNF181, ZNF184, ZNF195, ZNF197, ZNF213, ZNF22, ZNF222, ZNF224, ZNF233, ZNF25, ZNF253, ZNF263, ZNF283, ZNF292, ZNF300, ZNF302, ZNF331, ZNF33B, ZNF354A, ZNF383, ZNF385B, ZNF394, ZNF407, ZNF408, ZNF426, ZNF432, ZNF445, ZNF45, ZNF460, ZNF468, ZNF471, ZNF484, ZNF485, ZNF497, ZNF506, ZNF507, ZNF518A, ZNF518B, ZNF525, ZNF527, ZNF530, ZNF550, ZNF558, ZNF561, ZNF564, ZNF567, ZNF569, ZNF570, ZNF572, ZNF573, ZNF583, ZNF594, ZNF595, ZNF614, ZNF627, ZNF639, ZNF644, ZNF649, ZNF654, ZNF655, ZNF669, ZNF670, ZNF672, ZNF677, ZNF680, ZNF706, ZNF710, ZNF713, ZNF721, ZNF75A, ZNF761, ZNF765, ZNF766, ZNF770, ZNF780A, ZNF780B, ZNF789, ZNF791, ZNF80, ZNF800, ZNF804A, ZNF808, ZNF83, ZNF830, ZNF836, ZNF84, ZNF852, ZNF98, ZNG1A, ZNRF2, ZRANB2, ZRANB3, ZRSR2, ZSCAN20, ZSCAN26, ZSCAN5B, ZUP1, ZZZ3
Column: DataSheet_1.xlsx-Sheet1-Unnamed_15

Genes (32): B2M, BACH2, BTLA, CCL16, CCL17, CCL5, CD14, CD163, CD1A, CD2, CD3D, CD4, CD40, CD83, CD8A, CLEC4C, CMA1, CXCL10, DDX4, EVI2B, GPR146, HLA-E, IDO1, IFNG, IL12RB2, ITM2C, KLRC1, NOS2, PDCD1, PMCH, PRF1, VSIR
Column: DataSheet_2.xls-Table_S2-Unnamed_2
Caption: (https://www.ncbi.nlm.nih.gov/geo/query/acc.cgi?acc=GSE33566), GSE70866 (https://www.ncbi.nlm.nih.gov/geo/query/acc.cgi?acc=GSE70866). The annotated gene set file used in ssGSEA were available in **Supplementary Material 2**  The annotated gene set file used in ssGSEA  Click here for additional data file

Genes (32): BANK1, CCL2, CCL22, CD19, CD1E, CD226, CD274, CD38, CD3E, CD58, CD80, CD8B, CSF1R, CTLA4, CXCL13, CXCR3, GZMA, HLA-A, HSD17B11, IFIT1, KLRF1, LAG3, LAIR2, LAMP3, MRC1, MS4A2, PLAT, SELP, TBX21, TMPRSS6, TPO, VSIR
Column: DataSheet_2.xls-Table_S2-Unnamed_3

Genes (28): AHR, BLK, CCL1, CCL5, CCND1, CD160, CD2, CD209, CD27, CD70, CD8B, CTLA4, CTSC, CXCR5, GZMB, HLA-C, IFIT2, IRF5, KDM6B, KIR2DL1, LGALS9, PTPRC, SMAD2, TAP1, TGFBR2, THEMIS2, TPSAB1, VSIG4
Column: DataSheet_2.xls-Table_S2-Unnamed_4

Genes (23): BCL6, BTLA, CCL13, CD244, CD28, CXCL10, CXCL2, CXCR6, FPR1, GLYR1, HAVCR2, ICOSLG, IFIT3, IL3RA, IL6, KIR2DL3, LAPTM4B, LGMN, MEGF9, MS4A4A, PDCD1LG2, STAT4, TNFRSF9
Column: DataSheet_2.xls-Table_S2-Unnamed_5

Genes (20): CCL14, CCL20, CD274, CD38, CD40LG, CD79A, CXCL13, FCGR1A, GATA3, GZMB, HLA-DQB1, ICOS, IL21, IRF7, KIR3DL1, MNDA, NECTIN3, PLAUR, SLAMF1, TFRC
Column: DataSheet_2.xls-Table_S2-Unnamed_6

Genes (18): AIM2, CD79B, CD80, CTLA4, CXCL9, F5, HLA-DQB2, ICOS, IL12RB2, IL1A, IL26, IRF8, ISG20, KIR3DL2, NLRP12, RNF145, TGFBR3, TNFSF14
Column: DataSheet_2.xls-Table_S2-Unnamed_7

Genes (18): CXCL8, FCRL1, GNLY, HAVCR2, HLA-DQA2, IL11RA, LILRA4, LTA, MMP7, MX1, NCAM1, NETO2, PADI4, PDCD1LG2, SLAMF1, STAT6, TIGIT, TNFSF15
Column: DataSheet_2.xls-Table_S2-Unnamed_8

Genes (18): ADAT2, CCL11, CCL7, CSF2, FCRL3, GZMB, HLA-DQA1, ICAM1, IL13, KLRD1, LAG3, MX2, NCR1, PHEX, SELL, TIGIT, TNFRSF18, TNFSF18
Column: DataSheet_2.xls-Table_S2-Unnamed_9

Genes (16): CCL22, CD70, CHST2, HLA-A, HVCN1, IFNG, IL4I1, IRF4, LAIR1, MX2, PLD4, RSAD2, STAT1, TNFRSF25, TNFSF4, TRANK1
Column: DataSheet_2.xls-Table_S2-Unnamed_10

Genes (14): CTLA4, CXCL11, CXCL9, HLA-DMA, IL12A, IL33, PRKCQ, PTCRA, RALGPS2, TIGIT, TNFRSF4, TNFSF10, TNFSF8, TNFSF9
Column: DataSheet_2.xls-Table_S2-Unnamed_11

Genes (12): ANXA1, CCR7, CD19, CEACAM8, CXCL12, FCRL5, HLA-DOB, ICOSLG, IL12B, NFE2L3, TNFRSF8, TNFSF9
Column: DataSheet_2.xls-Table_S2-Unnamed_12

Genes (11): CD27, CXCL10, EDN1, HLA-DRB1, IRF1, ITGAM, KIR3DL1, LIMA1, SIRPG, TLR2, TNFRSF9
Column: DataSheet_2.xls-Table_S2-Unnamed_13

Genes (10): BMPER, CD40, CD86, FUT4, HFE, IL1R2, LPXN, PLA2G2D, PRF1, TNFSF14
Column: DataSheet_2.xls-Table_S2-Unnamed_14

Genes (8): BMP8A, CXCL9, HLA-B, ICOS, IL2RG, ITGA2, PDCD1, STAT1
Column: DataSheet_2.xls-Table_S2-Unnamed_15

Genes (8): CCL5, CXCL11, HLA-DRB5, HSDL2, IL6, LAIR1, MX1, TBX21
Column: DataSheet_2.xls-Table_S2-Unnamed_16

Genes (7): HLA-DOA, HMOX1, HTATIP2, IL1B, IL21R, LCK, TNFRSF8
Column: DataSheet_2.xls-Table_S2-Unnamed_17

Genes (7): CD276, FKBP1A, HLA-DPB1, IL17B, TLR2, TNFSF15, TRAF3IP3
Column: DataSheet_2.xls-Table_S2-Unnamed_18

Genes (7): CD86, HLA-DRA, IL1R1, TIGIT, TIRAP, TNFRSF14, TNFRSF9
Column: DataSheet_2.xls-Table_S2-Unnamed_19

Genes (6): CCR8, CD69, IDO2, IL33, ILF2, MAL
Column: DataSheet_2.xls-Table_S2-Unnamed_20

Genes (6): CD276, CX3CR1, ICAM1, LILRB1, LTA, PTGES
Column: DataSheet_2.xls-Table_S2-Unnamed_21

Genes (7): CCR8, CCRL2, CD40, DOK2, HLA-F, SLC35F2, TNFRSF12A
Column: DataSheet_2.xls-Table_S2-Unnamed_22

Genes (7): AQP9, CD6, HLA-G, IL21R, SCARB1, TNFRSF4, TNFSF12
Column: DataSheet_2.xls-Table_S2-Unnamed_23

Genes (7): AHCYL1, CD14, CSF3, EREG, HLA-DMB, PAG1, TNFSF14
Column: DataSheet_2.xls-Table_S2-Unnamed_24

Genes (7): BLNK, C3AR1, HHLA2, HLA-DPA1, LAX1, SOCS2, TNFSF4
Column: DataSheet_2.xls-Table_S2-Unnamed_25

Genes (6): BMP3, CD244, ETV7, GNA15, IFIT3, PLEK
Column: DataSheet_2.xls-Table_S2-Unnamed_26

Genes (6): BCL2L1, CD274, CMKLR1, CX3CL1, PIK3CD, RETNLB
Column: DataSheet_2.xls-Table_S2-Unnamed_27

Genes (6): BMP5, HAVCR2, IFIT2, PTGER4, RRAGB, SLAMF1
Column: DataSheet_2.xls-Table_S2-Unnamed_28

Genes (6): ACSL4, CD27, CXCR2, ISG15, LIF, XCL1
Column: DataSheet_2.xls-Table_S2-Unnamed_29

Genes (6): BTLA, CHRNA6, GPR171, IL15, OAS2, TNFRSF10D
Column: DataSheet_2.xls-Table_S2-Unnamed_30

Genes (6): BATF, BMP2, LGALS9, NAMPT, REL, XCL2
Column: DataSheet_2.xls-Table_S2-Unnamed_31

Genes (6): CXCL14, LAX1, OAS3, OPRK1, TBX21, TMIGD2
Column: DataSheet_2.xls-Table_S2-Unnamed_32

Genes (6): ADPRH, CCL28, CD2, CD28, CD44, ITGB8
Column: DataSheet_2.xls-Table_S2-Unnamed_33

Genes (6): CD48, CD53, CXCL3, PPARG, PTAFR, TNFRSF4
Column: DataSheet_2.xls-Table_S2-Unnamed_34

Genes (6): ADM, ANKRD10, BMP6, BST2, KLHL6, TNFRSF25
Column: DataSheet_2.xls-Table_S2-Unnamed_35

Genes (6): CCL21, CD274, CD40LG, OAS1, PLAUR, SLAMF6
Column: DataSheet_2.xls-Table_S2-Unnamed_36

Genes (6): ADORA2A, CASP1, CD40, CXCL9, NFKB1, NOX1
Column: DataSheet_2.xls-Table_S2-Unnamed_37

Genes (6): CCL23, INHBA, LY75, PLA2G2A, SIT1, VTCN1
Column: DataSheet_2.xls-Table_S2-Unnamed_38

Genes (6): CD160, IFIT1, IL6, NPTN, OSM, TNFRSF4
Column: DataSheet_2.xls-Table_S2-Unnamed_39

Genes (6): CD44, CD79A, IFITM3, SSTR3, TNFRSF18, TNFSF10
Column: DataSheet_2.xls-Table_S2-Unnamed_40

Genes (6): CD247, GRSF1, IL17RD, IL1RN, TNFSF15, TNFSF18
Column: DataSheet_2.xls-Table_S2-Unnamed_41

Genes (5): CSF2RB, IFNGR2, IL17D, LCP2, TNFRSF18
Column: DataSheet_2.xls-Table_S2-Unnamed_42

Genes (5): ADGRE1, BTNL2, CD3D, IL27, TMEM184C
Column: DataSheet_2.xls-Table_S2-Unnamed_43

Genes (5): CCL7, CD27, IL12B, NDFIP2, VSIR
Column: DataSheet_2.xls-Table_S2-Unnamed_44

Genes (5): CD200R1, CSF1, IL1R1, SH2D1A, ZBTB38
Column: DataSheet_2.xls-Table_S2-Unnamed_45

Genes (5): CXCL6, CXCR4, ERI1, FYB1, TNFSF4
Column: DataSheet_2.xls-Table_S2-Unnamed_46

Genes (5): ACAP1, LYN, NAB1, NRP1, TGFB1I1
Column: DataSheet_2.xls-Table_S2-Unnamed_48

Genes (28): ALLC, ANLN, ATP10A, BNIPL, CD244, DDX19A, DIS3L, DRD3, GJA5, GLT8D2, GUCY2D, NECAB1, OSBPL3, PMPCB, RFX5, RHAG, SH3YL1, SLC28A1, SLC6A7, SPATA31G1, TDRKH, TMTC4, TNFRSF19, TTC39B, TULP2, TXK, UBE3C, UTP15
Column: fimmu-12-762594.nxml--Genes
Caption: In the fourth month, only MYL4 was significantly negatively associated with Dlco% predicted ( **Table 3**)  The correlations between gene expression and Dlco% predicted or FVC% predicted after visiting at 4, 8, and 12 months in the GSE132607 datasetrDlco% predictedATP10ABNIPLC9orf131CD244CD247DDX19ADIS3LDUSP13GJA5GUCY2DMYL4OSBPL3RFX5RHAGSH3YL1SLC28A1SLC6A7TDRKHTMTC4TNFRSF19TTC39BTULP2TXKUBE3CUTP15FVC% predictedALLCANLNDRD3GLT8D2NECAB1PMPCB

Paper: PMC8645971 (part 2 of 3)
